Paper: PMC8828859 (part 1 of 2)
Source: Rummagene, which extracts columns of genes from supplementary tables. Genes are given as human symbols even where the study used another organism, and not in the table's order.

Column: 41467_2022_28120_MOESM4_ESM.xlsx-Cluster_marker-Supplementary_Data_1_Marker_genes_of_cell_clusters_and_subclusters_in_the_thyroid_tissues_of_HT_patients_Cluster_marker
Caption: generated cluster-specific marker genes by performing differential gene expression analysis using Monocle3 (Supplementary Data **1**)  Supplementary Data 1
Genes (742): CAVIN1, FBLN5, CDKN3, FOXE1, ZWINT, XCL1, HAVCR2, BIRC5, CNKSR3, TSHZ2, SHCBP1, RHOB, DNMT1, CAV2, SLC25A29, MT1E, SVEP1, DLGAP5, CHEK1, GRB10, KLRC1, BICC1, PLEKHH1, SELE, JAG1, PKP4, RRM1, JAM2, ABCA10, CAV1, STAG3, KDR, MYH11, ANGPT2, TNFAIP2, ITGBL1, SELENBP1, NKG7, SEMA3D, CCL3L3, FABP5, FHL5, PIK3R3, CPVL, ASPN, HSP90B1, FZD4, SERPINE2, ABCA6, SMC2, HYAL2, TIMP3, VWA1, PLN, TFCP2L1, TRIB1, NUF2, CHRDL1, PPP1R12B, ITGB2, LEPR, CPE, DAPL1, KCTD12, CFH, ESCO2, PLAAT4, C1S, CP, MKI67, CLDN5, TNFRSF17, SLC8A1, PLA2R1, FMO2, THBD, MCM3, INPP5J, COL4A1, FAM167B, SLC26A4, GCSAM, H1-10, EMP1, PRCP, MARCKSL1, HECW2, TUBA1B, KRT18, IL18, TAGLN, LGALS1, PRELP, RNASE6, PCLAF, ANXA2, SPC25, ENPP1, VEGFA, NUPR1, FCGR2A, APOC1, FTH1, H3C8, IL1B, WWTR1, CTSB, TPX2, MYBL1, COL1A1, RANBP1, DCK, DMKN, LRRC15, S100A1, NR2F1, LAIR2, PDLIM1, TREM2, COX4I2, RGS16, RAP1GAP, FAM110D, FXYD1, DIO2, MT1F, MS4A4A, PSAP, TBX3, SLIT2, CCNA2, RGCC, GTSE1, FCER1G, PDE5A, HSPA1A, HSPB1, MXRA5, TAMALIN, SERPING1, CALD1, CTSD, GLUL, MZB1, LMO2, KRT8, CXCL16, CCL4, IFI27, PODXL, AVPR1A, JCAD, PLPP3, RCAN2, MAP1B, CTSK, HOPX, LRP1, RAB25, IFI30, SOX9, CCDC3, SPINT2, MAD2L1, CD63, EXOC3L2, PRC1, LIPG, MS4A6A, PHLDA2, SPARC, NRP2, HJURP, CSRP2, TYMS, H4C3, JSRP1, IRAG2, IGFBP7, CXCL12, OTOS, NR2F2, MT1M, ARHGAP29, TGFBI, HSPA5, CKS1B, CSF2RA, RAMP2, ID2, PLCB1, CXCL13, CRIP2, AP1M2, GZMH, NUSAP1, TFEC, S100A10, CRYAB, SLAMF8, RBP7, ABI3BP, TLR2, PTN, PCDH17, SPI1, PLVAP, IGLL5, C11orf96, CDCA3, BCAS4, BGN, SOD3, XCL2, ANXA1, AEBP1, THY1, CYBRD1, MYBL2, XBP1, PDE8B, BATF, CLDN3, CXCL14, GCSH, SPTBN1, PRDX1, HELLS, SLBP, CPQ, MFAP4, COL6A2, CTSZ, CLEC10A, SLC5A8, NCF1, KCNJ16, H1-5, SERPINF1, PLEK, GASK1B, AIF1, IGSF6, NTN4, PPFIBP1, OGN, WFDC2, CTSW, SORD, CD93, SLC1A3, F3, NFIB, BCL7A, TSTD1, PEBP1, TYMP, BHLHE41, DSP, MS4A7, FABP4, COL4A2, APP, ADGRF5, FBLN2, S100A6, DSTN, H2AX, TM4SF18, LAMA2, MTUS1, PGF, COL3A1, NPNT, SDC2, C1orf162, BMP7, ZNF683, ENTPD3, TPO, GAS1, VSIG4, BMPR2, COLEC12, CD14, CR2, SGK1, EDNRA, IGFBP4, MAL2, FILIP1L, TSHR, NPDC1, MCM4, SYNPO2, CDCA8, MYLK, TNXB, ID4, NOTCH4, H2AZ1, ACTA2, NTS, FN1, FGL2, HSPA6, CDT1, HMMR, ITGA1, CCNB1, CYYR1, CEP55, JCHAIN, ATP1B1, CHCHD10, CSF1R, ZNRF3, LAG3, UBE2T, PPP1R14C, TACC3, CAVIN2, SULF1, CSRP1, NES, NTRK2, C1QTNF1, MMRN1, EGR3, KCNE4, AKAP12, CTSS, FTL, PODN, TNC, LHFPL6, SSR4, FPR3, FSTL1, HMGA1, DPT, RDX, MYCT1, PBK, GNG11, KIF20B, ENAH, NNMT, RARRES1, FCGR1A, DHFR, ACE, RASD1, TINAGL1, H2AC12, PTTG1, ADGRL4, TGM2, PRSS23, MRTFB, ABCA8, EFEMP1, MYC, CXADR, ABCA9, CCL3, KIFC1, LILRB4, TOP2A, WEE1, PLPP1, SOD2, LCN12, PLOD2, TPM2, MT1X, THBS2, EFHD1, CD4, JPT1, SAT1, COXFA4L3, ADGRL2, S100A14, SMC4, NCAPG, SLC38A11, LST1, RNASE1, GJA4, TIMP2, DCN, PRRX1, ADAMTS1, S100A11, CYBB, TNFRSF4, ITGAX, ID1, CYP1B1, NKX2-1, MNDA, NPC2, HMGN2, CDCA7, EGFL7, OLFML2B, DOCK9, PCP4, KLHL23, SGO1, PALLD, C16orf89, LMNB1, S100A13, PRR15L, FGF7, CTLA4, CCDC80, CASQ2, GADD45B, BEX3, CD24, LOX, CLSPN, PROX1, DUSP6, CCL19, PLXDC2, KRT7, DST, SOCS2, NOTCH3, RGS1, CAPG, GMNN, EMCN, TM4SF1, TIMP1, CDH11, CENPF, GPX1, MT2A, CLU, GBP1, SDC1, CENPW, HIGD1B, CALCRL, PI16, DUSP4, BASP1, ATAD2, CLIC3, TMEM88, APOD, CRABP1, MCAM, C3, PPP1R14A, NEXN, SORBS2, PEBP4, CFD, KIF2C, VCAN, GJA1, SFRP4, CKB, SLC34A2, PTPRG, ATP1B3, CRIP1, GZMK, CD9, IGFBP5, FNDC1, IL7R, LGALS3, MT1G, C3AR1, ENPEP, CCL5, TPM1, PDGFRB, TNFSF10, MYOCD, FCGR3A, FKBP11, CD86, GUCY1A1, LYVE1, RGS13, RFC3, WFDC1, COL6A3, NEIL1, LPAR1, SRPX, SNX10, HLA-DPB1, FHL1, ITGB6, STMN1, OMD, CSTB, GPRC5A, CDK1, SPARCL1, CDH5, DERL3, BUB1B, PAX8, ENG, SLIT3, PCOLCE, GZMA, CHI3L2, COL1A2, LMOD1, RGS5, HES4, RASSF4, LRP2, CLDN7, OLR1, PRF1, ACTN1, ITGA6, COL15A1, BCL2A1, EMILIN1, APOE, SLC26A7, IFNG, ESAM, KCNJ15, ASPM, IER5, SPRY1, NMB, DUSP2, IGF1, COL14A1, BEX2, CCL21, C1QC, GGT5, TNFSF13B, PLAUR, HLA-DRA, SERPINA1, CD8A, MUC15, CITED2, SOX18, ANKRD28, GZMB, TFPI, DNAAF1, CYGB, HEG1, COL6A1, CCR7, RTKN2, LGALS2, COXFA4L2, EPAS1, INSIG1, CTSC, VIM, PLCG2, CD72, FAP, ANXA3, ZFP36, NOSTRIN, MRC1, FSCN1, LIFR, AURKB, ADIRF, G0S2, PLA2G2A, FLRT2, LYZ, NHERF2, FCGBP, DBI, GPR183, TFF3, PLAC9, RND3, PECAM1, CCDC144A, LMO3, IGFBP6, PALMD, IGFBP3, CRTAM, EPCAM, ECRG4, SCNN1A, FLT1, SHTN1, UBE2S, AREG, GNLY, IRAG1, F8, PDLIM3, RERGL, NRP1, A2M, NLRP3, CD59, CD40LG, ORC6, FBLN1, RGS2, HSPG2, ERG, C1QB, FAM107A, VWF, DUT, CKS2, SNCG, MT-ND2, RAMP3, NEBL, CDC20, EZH2, RPL36A, CXCL8, MND1, SLC7A2, TK1, NBL1, RRM2, ISLR, PHACTR1, MFGE8, CLDN4, MMRN2, TNFRSF9, CA4, MMP2, ANKRD29, CNN1, H3C2, IFITM3, DDIT4, GINS2, GRN, MSR1, IFI44L, KNL1, CXCR6, CD36, MGST1, CENPE, ITM2C, C1R, LUM, S100A16, CLEC7A, WDR76, STEAP4, HLA-DQA1, GM2A, TYROBP, PTGDS, NCF2, CSTA, ETS2, CLEC14A, MCM7, IER3, KIF11, GPX3, S100A9, PDGFA, TG, GSN, IYD, MXRA8, MGP, UBE2C, CD68, C7, ZFAND2A, RPL17, SFRP2, HMGB2, KLRD1, C1QA, CDH1, METAP2, PDGFRA, TCL1A, DUOXA1, CAVIN3, NFKBIA, CD70, CD7, CALHM6, CCL4L2, PDPN, PTPRB, FPR1, PCNA, ACTG2, CD163, CENPU, FILIP1, KCNAB1, FRZB, LDB2, KLF4, C5AR1, NR4A3, TCIM, AQP1, TUBB, CD34, CCL14, SLCO2A1, RARRES2, TNF, TSPAN1, MYL9, CD8B, CCNB2, DUSP5, OLFML3, CST3, VPREB3, KLRB1, TNFRSF18, BUB1, SUCNR1

Column: 41467_2022_28120_MOESM4_ESM.xlsx-Subcluster_marker-Supplementary_Data_1_Marker_genes_of_cell_clusters_and_subclusters_in_the_thyroid_tissues_of_HT_patients_subcluster_marker
Caption: generated cluster-specific marker genes by performing differential gene expression analysis using Monocle3 (Supplementary Data **1**)  Supplementary Data 1
Genes (979): TNFRSF9, IL1B, MUC15, BCL7A, CLEC10A, CDCA7, RFC3, C1orf162, CCDC3, CXCL14, AIF1L, SULF1, CD63, TEK, DDIT3, MT1H, USP2, RAP1GAP, PDGFRB, GCSH, KLRD1, LCN12, F8, PDLIM3, MT1F, NPC2, DDR2, FLT1, CTSC, GZMB, SLC6A6, DST, FILIP1, COLEC12, FMO2, SLC14A1, TACR1, CCL2, GUCY1A1, DHFR, H2AZ1, KLHL23, CCNB2, LPAR1, GPC3, ENPEP, CLDN3, MAFB, TK1, SGO1, MYOC, C1QC, GNG4, NPL, ITGAX, OLFM1, STXBP6, NGFR, ZNF683, DSP, C1S, LEPR, CD8A, COL3A1, TNXB, SLC34A2, PLAAT4, INSR, FOXE1, S100A16, HMGB2, NEIL1, VPREB3, SUGCT, C1QB, MAP1B, PROX1, PDGFA, RNASE6, SOCS2, RARRES1, GASK1B, NNMT, CD7, BATF, CD8B, PLPP3, RGCC, KLRC2, XCL2, RAB25, ABCA9, S1PR1, ACTA2, PBK, CYGB, CASQ2, MYL9, HELLS, HSPG2, MALL, PGF, S100A6, CLU, PECAM1, DCK, KNL1, CAVIN2, CRIP1, IER5, PLLP, CAVIN3, ATF3, AVPR1A, PTPRG, TCIM, FAM180B, LOXL1, HGF, GINS2, GZMK, STAG3, KCNE4, C1QA, C5AR1, LMCD1, IGFBP3, SOX9, MZB1, FCN3, LRRC10B, AKAP12, FSTL1, NEXN, CSF1R, GRN, ADAMDEC1, BEX3, TNFRSF18, BUB1, RASL11A, NEBL, BMPR2, KRT86, ATP13A3, DUSP2, TNF, OLFML2B, MYOCD, FPR3, COL6A1, JCHAIN, JAG1, ADGRG6, DUSP4, DCLK1, GNLY, TUBA1B, KRT7, SPINT2, ATAD2, MFAP5, PCOLCE2, FAM107A, CCDC144A, LRP2, FKBP11, MKI67, GSN, FCGR1A, MXRA8, PPP1R12B, PRSS23, SFRP2, HEY1, PLA2G2A, FZD4, DPP6, OGN, TM4SF18, GPRC5A, SLIT3, CDH1, CFD, TFCP2L1, DUSP5, E2F8, CTSK, GM2A, MRC1, LRRC15, COL5A2, THSD7A, ESAM, BUB1B, CITED2, MRTFB, BRCA1, FHL1, PAX8, PEBP1, KLRC1, ANXA2, TMEM88, MYC, VEGFC, SFRP4, PODXL, TMEM176A, CD86, DCN, SMC2, PTPRB, SDS, TFF3, ITGBL1, CP, CXCL16, ADH1B, MRC2, SERPINA9, PMP22, MGST1, TYMS, H1-4, ATOX1, MME, HYAL2, CFH, ENAH, MS4A6A, C3AR1, TPD52L1, CCN5, CTSZ, PLVAP, CKB, PCSK5, CD40LG, TAGLN, AQP3, WFDC1, DUOXA1, VIT, TSHR, KIR2DL3, NOTCH4, FEN1, CD72, TSPAN1, LTBP4, NLRP3, CXCR6, MT1E, LSAMP, ATP6V1B2, NUAK1, NCF2, CPM, OTOS, OMD, MGAT4C, SLCO2A1, FAM110D, MYBL1, PIK3R3, MAL2, FGF7, NHERF2, EGR3, UBE2C, MCM7, TXN, SPI1, THBD, CST3, DSTN, PLEKHH1, JAG2, PLXDC2, CHI3L2, CDCA5, SUCNR1, SYNPO, CKS1B, APOD, GPAT3, SLC7A2, VEGFA, ZNF80, GPR34, VIM, RNASE1, MARCKSL1, SERPINA1, TNC, ORC6, C16orf89, ITIH5, RRM2, TMEM176B, CCL19, ZFP36, MS4A7, FCER1G, NTRK2, INPP5J, ZFAND2A, SGK1, ABCA6, PRF1, SLC11A1, ITGA1, RBP7, CAPG, HEG1, PRCP, CD14, IL1RN, PDGFRL, TSHZ2, HSPA6, TNFAIP2, RASSF6, TFPI, H1-5, GMNN, ADAMTS1, SELE, CTSW, ADRA2A, SLC8A1, CDCA3, NFKBIA, VWA1, ANK2, TDRD9, GUCY1A2, HECW2, MFGE8, CFI, SLC5A8, SLC26A4, SLCO2B1, INSIG1, FGFBP2, ASPN, PDE8B, DDIT4, TM4SF1, TUBB, CCN2, HTR3A, RGS2, H3C8, PKIB, PLA1A, CCDC80, CDKN1A, PSAP, MCF2L, SCNN1A, IL7R, MAD2L1, H1-10, NPNT, ANGPTL1, C1QTNF1, DUSP6, SPC25, NUF2, NUGGC, RAMP2, KCNT2, CHML, HMGN2, SOX18, HIGD1B, IGFBP2, LAMA2, SMC4, TRMT9B, C1R, LST1, APOC1, AIF1, GADD45A, SOD2, S100A10, SPP1, BRI3BP, PLCB1, MT-ND2, RGS1, ASS1, ZWINT, IGF1, PLOD2, BHLHE40, RBM47, PDE5A, GPR183, EDNRA, IL6, GADD45B, SLC7A7, IGFBP7, FBLN5, LGALS3, TNFRSF4, PCLAF, SH3BGRL2, CNGA1, SOX17, CYP1B1, ASPM, PPP1R14A, PODN, IGFBP4, CEBPB, S100A9, CTNNAL1, JAM2, CLIC3, CCR7, S100A1, LGALS1, STMN1, GAS1, TSTD1, CD36, GZMA, CCN1, CEP55, LOX, DAB2, SNX10, TIMP1, BICC1, DEPP1, A2M, ZNF385D, TG, VWF, EFEMP1, GZMH, LHFPL2, HAVCR2, CAV1, CHEK1, CA4, COL4A1, HJURP, AICDA, PCSK1N, PHACTR1, COL14A1, ASF1B, GJA4, CHCHD10, S100A14, ECRG4, ARHGAP29, CNKSR3, SERPINE2, CNN1, TPM2, CENPU, MCM4, JPT1, BIK, HMOX1, CDT1, ID3, CD24, PRR15L, FXYD1, KIF11, ANKRD29, MND1, SEMA3D, CD1C, CSF2RA, TNFRSF17, LHFPL6, LMO2, HSPA1A, CXCL9, ABCA8, FAM167B, CDH5, CRTAM, NCF1, CCL14, MT1X, HNMT, HSPB1, FCER1A, CALCRL, FHL5, GJA5, PKP4, IL3RA, BCAM, RBP5, TPO, CTSS, NRP2, FGL2, HOPX, CSTA, PEBP4, CSTB, ID1, PPFIBP1, EMP1, CCNA2, SHCBP1, CDC20, SSR4, CENPF, IL2RA, ROBO4, PPIF, IGSF6, ENG, PDPN, PDGFRA, DAPL1, HES4, TNFSF9, ADGRL2, MXD1, PPP1R14C, CYYR1, MTUS1, GTSE1, CDCA8, SLC1A3, ID4, XCL1, IFI30, SLC25A29, ID2, RRM1, CSRP2, CCL5, TIMP2, AP1M2, C3, NR2F1, GPX1, PLD3, PREX2, STC1, FILIP1L, DBI, RAB13, CALD1, CD59, TGM2, ZNRF3, NTN4, PLAC9, LMNB1, NPY1R, FBN1, ABCG2, SPTBN1, FN1, CDKN3, TCL1A, SPRY1, C12orf75, DMXL2, CYBB, RAI14, IGF2, COXFA4L3, PTGER3, RASSF4, MT2A, MT1M, FCN1, KCTD12, EDN1, ADAM15, UBE2S, JCAD, TPM1, SNCG, PCP4, CDO1, NDRG1, PEG10, NCAM1, TPX2, NRP1, JSRP1, HSP90B1, AQP1, CXCL12, H2AX, UBE2T, CTSB, IGFBP6, DIO2, BIRC5, ALPL, FPR1, ANGPT2, ITM2C, PRELP, THY1, LAIR1, ISLR, VSIG4, CCL3, EGFL7, FAP, THBS2, EFHD1, CCNB1, FTL, RGS16, NOTCH3, SEMA3G, ANKRD28, PRRX1, EXOC3L2, CR2, AEBP1, SDC1, KRT81, ENTPD3, TINAGL1, OLFML3, IGFBP5, COXFA4L2, PLTP, AURKA, PTGS2, KIF4A, WEE1, ACTN1, MARCO, CLSPN, MFAP4, ABCC9, CSF2, CCL4, RASD1, PDZK1IP1, CHMP1B, EFNB2, SRPX, LAG3, PRDX1, SLBP, DIPK2B, STAB1, SVEP1, KRT8, FOLR1, AREG, CAVIN1, SOD3, OSBPL1A, CRYAB, MGP, ITGB6, MMP2, KCNAB1, CXADR, DPT, SLC38A11, CSRP1, ACP5, XBP1, CD93, CD4, ISG15, RGS13, RPL36A, CD163, LMO3, TNFSF14, FABP4, F3, IGLL5, MAFF, PHLDA2, IRAG2, BASP1, TAMALIN, TRIB1, MCAM, CLEC14A, LUM, CCL18, GEM, CPE, FTH1, NUPR1, PLEK, MECOM, C7, NTS, CDK1, NUSAP1, GBP1, CSF2RB, HMGA1, PDLIM1, ACTG2, TSPAN2, DMKN, SPARC, SELP, NMB, COL15A1, MNDA, CD9, CLDN7, IL1R2, DNAAF1, COL4A2, CD70, SHTN1, ADIRF, ADAMTS6, DNMT1, S100A13, KDR, IFNG, EMCN, SORBS2, IYD, EPCAM, FSCN1, CCL21, CLDN5, TGFBR3, MYLK, DUT, PTGDS, PCNA, NBL1, CYBRD1, IL1R1, TSC22D1, ATP1B1, BGN, FAM13C, BTNL9, WWTR1, MS4A4A, EDNRB, LILRB4, TGFBI, FBLN1, SPHK1, FABP5, LGALS2, FBP1, LGMN, ITGA6, APOE, SLIT2, WDR76, GLUL, LIMCH1, CALHM6, PRC1, MYH11, COL1A1, DNASE1L3, LIFR, SPARCL1, CRIP2, DOCK9, MMRN2, OLR1, LYVE1, FRZB, HMMR, ABCA10, CTSD, PLA2R1, ALDH2, GCHFR, RPL17, GPX3, ITGB2, NOSTRIN, CD34, CCL4L2, CENPE, CCL23, TSPAN7, TIMP3, EZH2, COL1A2, HLA-DQA1, H2AC12, NCAPG, NKX2-1, HMCES, PTN, RAMP3, GMDS, METAP2, GRB10, CXCL8, S100A11, SELENBP1, GNG11, COX4I2, RARRES2, KIF2C, VCAN, NR2F2, SSUH2, TREM1, KLRB1, H3C2, MYH14, KCNJ15, CENPW, MT1G, H1-3, RANBP1, LRP1, ETS2, PLCG2, FCGR2A, CFP, RTKN2, CCL3L3, CD1E, CHRDL1, PHLDA1, TOP2A, AURKB, CDH11, SAT1, PLPP1, SLC16A3, ACE, ACY3, C2CD4B, CYP27A1, FBLN2, LIPG, IFI44L, PLAUR, NR4A3, C19orf33, APP, PALLD, FHL2, TYROBP, CCDC102B, KRT18, BCL2A1, ESCO2, IL18, HSPA5, SERPINF1, IFI6, IER3, CRABP1, CXCL13, ENPP1, RGS5, KCNJ16, SCARA5, CPVL, CKS2, LAIR2, TNFSF13B, CD68, PI16, TNFSF10, ZBED2, FCGR3A, MYBL2, BSPRY, PCDH17, GPNMB, CTLA4, NPDC1, CEBPA, PALMD, NFIB, COL6A3, ADGRF5, ASAH1, BCAS4, CAV2, STEAP4, SLAMF8, FAM171A1, DLGAP5, DEPDC1, KIFC1, RND3, GCSAM, IFITM3, EMILIN1, KLF4, TFEC, SYNPO2, WFDC2, CLDN4, PTTG1, ADGRL4, HBEGF, HLA-DRA, ATP1B3, PLN, CTSL, CFAP20, GJA1, MSR1, C11orf96, LDB2, EPAS1, PCOLCE, ERG, SERPING1, CLEC7A, SORD, SDC2, TREM2, RCAN2, CXCL2, RDX, DERL3, MYCT1, BHLHE41, IL33, H4C3, DIAPH3, MXRA5, EREG, LYZ, G0S2, GGT5, RERGL, LMOD1, FLRT2, DSG2, IGFL2, HLA-DPB1, TYMP, TFRC, SLAMF1, SCD, TPPP3, MMP9, NES, CEBPD, COL6A2, ANXA1, FNDC1, ACKR1, ABI3BP, DUSP23, IFI27, IRAG1, ADAMTS9, DLC1, TLR2, NCOA7, SLC26A7, MMRN1, RHOB, NKG7

Column: 41467_2022_28120_MOESM6_ESM.xlsx-CellPhoneDB_pvalues-Unnamed_4; 41467_2022_28120_MOESM6_ESM.xlsx-CellPhoneDB_means-Unnamed_4
Caption: expression of ligands, receptors, and their interactions in different subtypes of cells26,27 (Supplementary Data **3**)  Supplementary Data 3
Genes (461): GPR37, TNFSF9, CD226, CD55, ANGPT2, GDF9, SSTR1, CRTAM, CCL8, FN1, COL16A1, MADCAM1, CXCR3, RSPO1, BMP7, APLNR, TYRO3, GNRH2, CORT, TNFSF12, NTF3, GPR42, COL4A1, LGR4, VEGFA, LGR5, FGFR4, COL4A2, EFNA1, ADCYAP1, EPOR, PF4, TNFRSF10B, COL1A1, IL6, CXCL5, CD48, SIRPA, CCL2, COL22A1, CD28, F10, TNFRSF1B, CCL22, ADGRG5, NPR2, COL24A1, COL17A1, CD40, GHRHR, IFNE, TEK, C5AR1, SEMA7A, GUCY2C, OXT, ADGRV1, PTN, FZD6, CD200, GRIN2B, CD72, NTRK1, NOTCH3, GP1BA, CCR7, ACKR1, IFNG, RLN1, TFF1, CXCL13, CCL1, VGF, LTBR, GPR19, PPY, SCT, NPPA, EPHA2, INHBE, EPHA4, ACKR2, TNFRSF13B, C3, CCL4L2, COL18A1, NECTIN2, THBS1, DLL4, ALOX5, COL1A2, PTGIR, FFAR2, COL10A1, GRIN2A, FCGR2A, COL2A1, NRG3, EFNA4, COL9A2, TSLP, CD160, TGFB3, FAS, THPO, SELL, DSC1, COPA, COL5A3, IFNK, DLK1, CEACAM1, NRG1, CMKLR2, HLA-DPB1, CCL3, FZD9, IFNB1, WNT7B, HLA-DPA1, PDGFRB, MERTK, IGF2, TGFB2, TNFRSF8, CXCL2, IFNA1, KDR, MDK, LHB, PTHLH, CCN6, FGFR2, TNFRSF10C, CCL3L3, NTSR1, CTLA4, TNFSF11, PTPRC, IFNA2, IAPP, PLXNB2, GFRAL, GNRH1, IL13, PTGER3, FGF7, JAM3, CD1D, AGT, CD8A, NGFR, APELA, CXADR, HLA-C, GPR25, EPHA1, NPR3, EPHB6, ADORA3, COL6A3, ACKR3, COL8A1, CXCL11, EDA, PROKR2, TNC, CXCL1, EFNB2, NRTN, CDH1, ICAM4, EDN2, MMP2, COL4A5, COL9A1, WNT2, DLL3, ADORA2B, IL4, EPHB4, PODXL, FLT3, SPP1, TGFB1, PPBP, RSPO2, KISS1, FPR3, NTF4, COL6A2, KLRB1, INSL3, TNFRSF1A, LEP, COL13A1, CCL11, TNF, GPR37L1, DLL1, INS, ADGRL1, COL6A6, KIR2DL3, CRLF2, XCL1, FGFR1, FLT4, OMD, NOTCH2, WNT2B, CD2, LEFTY2, EPHB2, VSTM1, GH1, HCRT, TNFSF13, TG, FGF18, IFNL2, FGF17, IL15, EGFR, ICAM2, PDGFRA, BDNF, VWF, IGF1, CCL21, PDCD1, PSPN, TNFSF15, COL11A2, BMP2, CX3CR1, IFNL1, COL5A2, DPP4, JAM2, CCL7, EFNA5, NMU, COL5A1, RLN2, CD52, TNFSF18, TNFRSF17, PYY, NRG2, HLA-F, CGA, ADORA2A, EPHA3, LRP6, COL6A1, GRN, PROKR1, IDE, GAL, ERBB4, CCL19, FLT1, LGALS9, MET, DSC2, NGF, PLG, HLA-E, CSF1R, RSPO3, CD47, THY1, CCR6, FGF2, CCR2, HGF, L1CAM, GALR2, HLA-DRB1, F11R, CXCR2, COL4A4, VEGFD, CD96, CALCR, NOTCH4, IL16, PLXNC1, BTC, FGF5, NCAM1, TNFRSF11B, CD40LG, CLEC2B, WNT5A, GDF11, SSTR4, FGF10, COL4A3, CD74, LRP5, CCL5, PVR, PLD2, SEMA3E, PLAUR, COL4A6, CCR5, TNFSF4, ARTN, COL19A1, CADM1, CD6, LAMP1, ACVR2A, CADM3, KIT, PRL, CALCA, CD44, LAMA3, CCR3, NPR1, CCL4, PECAM1, COL28A1, HLA-G, CSF3, COL9A3, SCGB3A1, EPHB1, TIMP1, LAIR1, CXCL10, SEMA4A, JAG1, COL6A5, FPR2, ICAM1, SELE, HLA-DQB2, CSF1, EFNA3, IL1B, TTR, COL21A1, EPHB3, PDGFA, HLA-B, GRP, CXCL3, CXCL17, VIP, CALCB, CD70, BTLA, SPN, CD46, RXFP4, COL27A1, TNFSF14, SEMA5A, GPR75, WNT1, FBN1, PGRMC2, POMC, RSPO4, CCL25, PDGFB, VCAM1, TIGIT, CCR1, ESAM, COL14A1, SELP, MIF, KNG1, CXCR6, C5, UCN, COL26A1, ACE2, CCR4, CEACAM5, NCR3, CCL16, AXL, FGFR3, LRP1, CXCL12, LILRA4, NAMPT, BMP8B, TNFRSF10A, CD27, GPHA2, ADORA1, LTA, TBXA2R, FCER2, XCR1, WNT4, GRIN2D, NRP2, ERBB3, IGFL2, LAMC1, WNT7A, CXCR1, COL7A1, ICOSLG, FGF1, VTN, FZD7, CXCL8, MST1, HLA-A, ICAM3, WNT3, LEFTY1, FAM3C, CSPG4, NOTCH1, TNFRSF13C, CD99, TNFSF10, PROS1, COL11A1, ADRB2, APP, DSG2, CSF2, QRFP, CD80, COL15A1, EREG, CCR10, INHA, CMKLR1, SAA1, NRP1, PLXNB1, CCR8, KLRF2, COL3A1, TFRC, PLA2G2A, CCK, ANXA1, NECTIN1, GHRH, GALR3, MSTN, IL37, COL8A2, COL12A1, CCRL2, KLRG2, EGF

Column: 41467_2022_28120_MOESM6_ESM.xlsx-CellPhoneDB_pvalues-Unnamed_5; 41467_2022_28120_MOESM6_ESM.xlsx-CellPhoneDB_means-Unnamed_5
Caption: expression of ligands, receptors, and their interactions in different subtypes of cells26,27 (Supplementary Data **3**)  Supplementary Data 3
Genes (469): BAG6, INSR, SLAMF1, EPHA1, GHRHR, CD36, NECTIN2, MC2R, EFNA3, BDKRB1, CRIPTO, NOTCH4, CCL4L2, LILRB1, BMP4, CEACAM5, MRC2, ANGPT4, IL22, FZD5, IL21, MS4A4A, CCL27, P2RY6, CD58, VSTM1, SST, ULBP1, SELL, IL1RAPL1, CCL19, GDF3, GAL, ERFE, ADGRE5, PRLHR, CNR2, KIR3DL1, EPHB2, BMP3, NTRK2, CR2, IL17A, LRP1, NMUR1, FGFR1, HRH1, CXCR4, NTRK3, LHCGR, XCL1, ACVR2B, EPHB1, NPY1R, GNRHR, KL, PTPRS, ROR1, IL13, FLT3LG, KLRF1, GRIN2C, TNFSF13B, DPP4, CAMP, CXCR5, EDAR, EPHA2, NECTIN3, ACKR1, ADM, DDR1, CCR4, TMEM219, PTH1R, CXCL16, FGF9, RARRES2, CLEC2D, OSTN, ICOS, FAM3B, FGF7, NTS, WNT11, ADRB2, CCL17, FAS, HBEGF, PTN, WNT5A, CD24, VEGFA, WNT2, EGF, EPHB4, CEACAM1, CADM4, KLRG1, FPR1, WNT5B, CXCL12, MICA, CSF3, FGFRL1, CCL14, CELSR2, SORT1, PTGER4, CKLF, PILRA, SLC1A5, FZD3, CLCF1, GAS6, GPI, CSF1, VSIR, CSF2, INHBB, GUCA2A, QRFPR, IL36G, CD34, CD22, RYK, DLL3, LCK, NOTCH3, HGF, SPN, IL17F, CCL11, TGFA, EPHA7, FASLG, FGFR3, INHBA, YARS1, NCR3LG1, TNFRSF4, FZD4, OXTR, ADM2, VIPR2, PGF, CD177, CCL18, EFNA4, RSPO2, BDNF, FGFR2, CCL28, TNFRSF12A, PROK2, HEBP1, COPA, KIR3DL2, HCRTR2, OGN, CCL3, FZD10, INHBE, PRLR, SEMA3A, IL24, CCL20, APLN, ADCYAP1R1, RETN, CCR1, SCGB3A1, FZD2, IGF1R, GDF7, ULBP2, LTB, CALCR, WNT1, CCR3, RPS19, TYRO3, BMP7, EPHB3, C5AR2, BMP5, CXCR3, CD244, GLG1, SELPLG, ULBP3, SEMA3F, SMO, SIGLEC10, KDR, MC1R, NMUR2, IL15RA, TNFSF11, RAET1G, AVPR1A, CCL15, IL2, APLNR, IL37, NETO2, HAVCR2, TIGIT, NTRK1, TNFRSF18, TNFRSF9, PTPRK, LIF, RSPO3, BMP8A, ENTPD1, FAM3C, IL1RN, GDF10, NRG1, LILRB4, KLRK1, FPR3, CCL4, BST2, TNFRSF25, SLC7A1, DLK1, INSL5, MICB, RAET1E, IL16, CD200R1, EPB41L1, CXCL6, NTF3, CD40LG, GHR, CX3CL1, EPHA6, L1CAM, GRN, PLXND1, SEMA7A, ERBB3, NPR2, DAG1, JAM3, FGF5, MET, NECTIN4, IL7, HCRTR1, EFNB1, SELE, NCAM1, PDGFD, HRH4, PSAP, GRIN2B, KISS1R, SCTR, FZD1, DSG2, NRG4, CCL8, XCL2, ALCAM, CCL23, CCL2, SEMA4D, CRHR2, IL6, SORL1, CD226, IDE, TNFRSF11A, ALK, TNFSF9, IL34, EPHA5, CXCR1, GRPR, MSTN, MIF, AIMP1, GALR1, MST1R, CD1D, GDF5, CD47, IL26, IL1A, JAG1, ASGR1, PDGFRA, LSR, PDGFC, MARCO, CD83, PTH2R, IGFLR1, VIPR1, ACKR4, ALB, EFNA5, JAG2, TNFSF13, GDF15, CCR7, CD209, ADGRG3, KIR2DL1, RSPO4, CSF1R, EFNB2, KIR2DL3, BMPR1A, NGFR, FPR2, CCL3L3, SIGLEC1, TNFRSF10D, WNT7A, C3AR1, IL33, TNFSF8, XPR1, CCR9, BMP2, FLT4, SSTR1, TEK, AGTR1, GPHA2, SIRPA, CD86, FCRL4, FGF23, NECTIN1, C5AR1, AXL, ROR2, TNFRSF1B, CCR10, CD38, GDF11, CXCR2, CCR2, IL10, CXCL9, CCN3, ERBB4, PDCD1LG2, CLEC2A, LEPR, IL13RA2, IL17C, ADGRG5, TNF, NTF4, IL3, PLAUR, MRC1, LGR6, SIRPG, NPY5R, CCL5, RSPO1, CSF3R, NPPC, CADM3, CD96, SEMA6D, IGF2R, INSL3, LILRB2, EPGN, LGR4, ITGAL, SSTR4, EFNB3, TGFB1, IL15, HLA-E, CCKBR, TGFBR3, ANGPT1, NOTCH1, GDF6, IL5, CD70, CELSR3, KITLG, F11R, CCL13, PRL, WNT3, CD274, FGFR4, CEACAM8, VEGFC, PDGFRB, EPHA3, AGER, ENHO, PLXNB3, NPR3, WNT4, IL4, IL11, CCR8, APP, EGFR, CD80, ADGRV1, VEGFB, KLRC1, RIPK1, CCR5, CCL7, CADM1, NOTCH2, LDLR, PTPRR, COLEC12, FGF8, FZD8, FLT1, KLRC2, LTBR, EPHA4, AREG, ESAM, GPRC5B, SEMA4G, RXFP1, TNFRSF1A, ARF1, TNFRSF17, BTC, BMP6, IL18, GPR151, PTPRZ1, SEMA4C, OSM, CCL26, GHRL, ANTXR1, CD44, TNFSF10, GPR35, SEMA3C, ACKR3, NPR1, CNTF, DSC3, NAMPT, GPRC5D, MPL, DLL4, EDNRA, ALOX5AP, CXCL5, IL1B, EDA2R, RXFP2, TNFRSF14
